Source: Rummagene, which extracts columns of genes from supplementary tables. Genes are given as human symbols even where the study used another organism, and not in the table's order.

Genes (8): ASXL1, DNMT3A, JAK2, PPM1D, SF3B1, SRSF2, TET2, TP53
Column: 41588_2023_1417_MOESM4_ESM.xlsx-Supplementary_Table_9-Unnamed_1; 41588_2023_1417_MOESM4_ESM.xlsx-Supplementary_Table_10-Supplementary_Table_10_Associations_of_VAF_of_CHIP_mutations_with_smoking_phenotypes
Caption: The overall study design is shown in Fig. **1**  Supplementary Tables 1–17

Genes (9): CHRNA3, CHRNA5, CHRNB4, CYP2A13, CYP2A6, CYP2A7, CYP2B6, CYP2F1, CYP2S1
Column: 41588_2023_1417_MOESM4_ESM.xlsx-11_Classic_loci_sumstats-Supplementary_Table_11_Burden_associations_of_CHRNA5_CHRNA3_CHRNB4_and_CYP_family_of_genes_at_CYP2A6_locus
Caption: The overall study design is shown in Fig. **1**  Supplementary Tables 1–17

Paper: PMC10335934
